Gene lists read by software from the paper's tables and supplementary files (Rummagene). Names were converted to human gene symbols, whatever the organism studied; row order is not kept.

Genes (11): RPS21, HTR1E, RPS20, RPS29, RPS26, FAU, RPS27, RPS23, RPS25, RPS28, RPS24
Column: 12904_2024_1365_MOESM2_ESM.pdf-8-S39

Paper: PMC10823671
